Gene lists read by software from the paper's tables and supplementary files (Rummagene). Names were converted to human gene symbols, whatever the organism studied; row order is not kept.

Genes (508): AAMP ABCA1 ABHD17A ADAM10 ADAM23 ADGRL2 ADIPOR1 AGFG1 AHSA1 AKR1A1 ALAD AMOTL2 ANAPC10 AP2S1 APC APOE ARF1 ARF4 ARF5 ARHGAP23 ARHGAP31 ARPC1B ARPC2 ARPC3 ARPP19 ARRB2 ASAP1 ATOX1 ATP5F1B ATP5F1C ATP5MC1 ATP5MC2 ATP5MC3 ATP5MG ATP5PF ATP6V0B ATP6V1F ATXN7L3B B3GNT2 BACC1 BAG1 BAX BICD2 BLOC1S1 BLVRB BMP2 BNIP3L BTG2 C12orf57 C15orf61 CALM1 CALM2 CAMK1 CAMK2N1 CCDC85B CCND2 CD47 CFDP1 CHCHD7 CHD4 CHIC2 CHMP2A CLIC1 CLTA CLTC CMC4 CMTM8 CNBP CNIH4 COL13A1 COMMD1 COMMD3 COPS6 COX5A COX6B1 CRISPLD2 CRYGN CSNK1A1 CSNK1A1L CSNK2A3 CTBP1 CTCF CUEDC2 CUTA CWC15 CYB5A CYCS CYP26B1 CYP4B1 DAB2 DAB2IP DAG1 DAZAP2 DCTN3 DCUN1D5 DDAH2 DDRGK1 DDX3X DDX5 DDX50 DMD DNAJA1 DNAJA2 DNAJC3 DPP4 DRAP1 DYNLL1 DYNLL2 DYNLT1 EDF1 EEF1B2 EGR1 EHD3 EIF1 EIF3A EIF3CL EIF3F EIF3H EIF3I EIF3K EIF3M EIF4A2 EIF4E3 EIF5 ELF1 ELOB EMC7 EMG1 EMILIN1 ENPEP ERG ESD ETF1 ETFB ETS1 EVA1B EWSR1 F8 FABP4 FAM162A FAM167B FAM171A2 FAU FBXW2 FERMT2 FKBP1C FOS FOXN3 FYN G3BP2 GABARAPL2 GATM GCHFR GDPD3 GLRX3 GLYR1 GMFB GMFG GNAI2 GNAS GNB1 GNB2 GNG11 GNG5 GNGT2 GSK3B H2AC16 H2AC20 H2AC25 H2AZ1 H2BC15 H3-3B H3-5 HDIP1 HINT1 HINT2 HIPK2 HMGB1 HMGB2 HNRNPA2B1 HNRNPA3 HNRNPF HNRNPU HOXA5 HPGD HSCB HSD17B10 HSP90AB1 HSP90B1 HSPA5 HSPA8 HSPE1 ID4 IER5 IFITM2 IFT20 IGFBP7 ILKAP IMMP1L IMP3 IQGAP2 IVNS1ABP JAK1 JUN JUND KAT2B KIT KLF13 KLF7 LAMP2 LAMTOR2 LDB1 LRP6 LUZP1 MACF1 MAF MANF MARCKSL1 MAT2A MBNL2 MCEE MED28 MEF2A MGAT4B MLLT10 MORF4L1 MPC2 MPND MRC1 MRFAP1 MRPL27 MRPL52 MRPS18C MTCH2 MTSS1 MYCBP2 MYL6 MYLIP MYO10 NAXE NBEAL1 NDEL1 NDUFA12 NDUFA6 NDUFA8 NDUFAB1 NDUFB7 NDUFB9 NDUFS2 NDUFS3 NDUFS4 NDUFS8 NEDD4 NFKBIA NFKBIL1 NHSL2 NIPBL NME2 NR1D1 NR2F2 NR3C1 NRP1 NRP2 NRROS NUDC OAZ1 OGT PABIR1 PAFAH1B1 PAQR3 PCBD2 PCBP1 PCBP2 PDCD10 PDCD5 PDIA3 PFDN5 PFDN6 PGP PHLDB2 PICALM PIN4 PITPNA PKN2 PLCB4 PLEKHO1 PLK2 PLPP3 PLXNC1 PNKD POLR2K POTEE PPIA PPIAL4A PPP1CA PPP1CC PPP1R11 PPP1R16B PPP1R2 PPP3CA PRDX1 PRDX4 PSEN2 PSENEN PSMA3 PSMA5 PSMB1 PSMB2 PSMB3 PSMB6 PSMB8 PSMC3 PSMC4 PSMD11 PSMD8 PSME2 PTEN PTP4A3 PTPRB PUF60 PURA PURB QKI RAB10 RAB11A RAB14 RAB1A RAB2A RAB5C RABAC1 RALA RALBP1 RAN RANBP1 RAP1A RAP1B RARG RASAL2 RASGRP2 RBM39 RBMS1 REEP5 RENBP RER1 REXO2 RGL1 RGS7BP RHEB RNF10 RNF130 RP9 RPL10L RPL11 RPL13 RPL14 RPL18A RPL19 RPL22L1 RPL23 RPL24 RPL27 RPL32 RPL35 RPL35A RPL36AL RPL37 RPL37A RPL4 RPL8 RPL9 RPLP0 RPS11 RPS13 RPS14 RPS15 RPS19 RPS20 RPS23 RPS24 RPS25 RPS27 RPS27A RPS27L RPS3 RPS3A RPS4X RPS5 RPS6 RPS7 RPS8 RPS9 RTRAF SAP18 SARNP SASH1 SCAND1 SDHB SEC11C SEC61G SEC62 SELENOK SEMA6A SEMA6D SEPTIN4 SERBP1 SERF2 SF3B1 SGK1 SLC25A3 SLC25A4 SLC25A5 SLMAP SMAD6 SMAP1 SMAP2 SMARCA2 SMC1A SMC6 SMDT1 SNF8 SNRPB SNRPG SNX2 SOD1 SON SPAG9 SPCS1 SPTBN1 SRPRA SRRM2 SRSF2 SRSF5 STIM2 STRN3 STX4 SUB1 SUMO2 SYS1 TAF10 TBCB TET3 TGFB1 THOC2 THRA TIMM23 TIPIN TJP1 TLN1 TM9SF2 TM9SF3 TMEM147 TMEM160 TMEM256 TOP1 TOP2B TPT1 TRA2B TRAPPC2L TRAPPC6A TRNAU1AP TSN TSPAN7 TTC7B TUBA1A TUBA1B TUBA1C TUBA4A TUBB4B TUT7 UBA52 UBAP2L UBB UBC UBE2B UBE2D3 UBE2I UBE2K UBE2S UBL3 UBN1 UBXN1 UCP2 UNC50 UQCC2 UQCRB UTP11 UTP3 VAPA VCP VDAC3 VPS36 WAPL WASL WNK1 YBX1 YIF1B YWHAE ZCCHC14 ZCRB1 ZEB2 ZFAND5 ZFAND6 ZMIZ1 ZMYND11 ZNF503 ZNF652 ZNF90 ZSWIM6
Column: mmc6.xlsx-Zone_2_3_LSEC_1-gene

Genes (573): A2M ABHD17A ABI3BP ABLIM1 ACAP2 ACTN4 ACTR2 ACTR3 ACVRL1 ADAM10 ADAM15 ADAMTS6 ADAMTS9 ADCY4 ADGRF5 ADGRL2 ADGRL4 ADIPOR1 AFDN AIF1L AKR1A1 AMOTL2 AOPEP APLN APLNR APLP2 APOE APP AQP1 ARF1 ARF5 ARGLU1 ARHGAP23 ARHGAP29 ARHGAP31 ARHGEF12 ARHGEF15 ARID1A ARPC1B ARPC2 ARPC3 ARPP19 ARSJ ASAP2 ATF3 ATOX1 ATP13A3 ATP2B4 ATP5F1B ATP5F1C ATP5MC1 ATP5MC2 ATP5MG ATP5PF ATP6V0B ATP6V1F ATXN2L ATXN7L3B B3GNT2 BAX BCAM BICD2 BLTP2 BLVRB BMP2 BMPR2 BRI3 BTBD7 C1QTNF6 C1orf115 CALCRL CALM1 CALM2 CAMK1 CANX CARHSP1 CAV1 CAVIN1 CAVIN3 CCDC85B CCND1 CCND2 CCNL1 CCSER2 CCT5 CD109 CD164 CD34 CD36 CD46 CD47 CD81 CD93 CDC42BPB CDH5 CDK2AP1 CDK2AP2 CELF1 CFL1 CGNL1 CHD4 CHMP2A CITED4 CLIC1 CLIC4 CLTA CLTC CMTM8 CNBP COL15A1 COL4A1 COL4A2 COX5A CPNE2 CRIP1 CRIP2 CRISPLD2 CRK CS CSNK1A1 CSNK2A3 CTBP1 CTCF CTNNB1 CWC15 CYB5A CYB5R3 CYFIP1 CYP26B1 DAB2 DAB2IP DAG1 DAZAP2 DDAH2 DDRGK1 DHCR24 DIPK1B DOCK4 DPP4 DPYSL3 DSTN DYNC1H1 DYNLL1 DYSF ECE1 EFNB2 EGFL7 EGR1 EHD2 EHD3 EIF3F EIF3H EIF4G1 EIF4G2 EIF5 ELOB ELOVL1 EMP3 ENG ENPEP EPAS1 ERG ESAM ETF1 ETFB ETS1 EVA1B EXOC5 EXOC6 EZR FABP4 FADS2 FAM120A FAM167B FAM219A FAM89A FAU FDFT1 FERMT2 FGD5 FGL2 FIS1 FKBP1A FKBP3 FLI1 FOXP1 FRMD4A FURIN FYN G3BP2 GADD45G GATM GDPD3 GJA4 GJA5 GLUD1 GLUL GMFG GNA11 GNAI2 GNAQ GNAS GNB1 GNB2 GNG11 GNG5 GNGT2 GPRC5B GSK3B GTF2I H2AC16 H2AC20 H2AC25 H2AZ1 H3-5 HAPSTR1 HBB HDAC7 HECW2 HEG1 HINT1 HIPK2 HMGA2 HMGCS1 HNRNPA3 HNRNPF HNRNPK HNRNPU HPGD HSP90AB1 HSP90B1 HSPA12B HSPA5 HSPA8 HSPB1 HSPE1 HSPG2 HUWE1 ICAM2 ID4 IER5 IFITM2 IFT20 IGF2 IGFBP7 IL32 IMMP1L IQGAP1 ITGA2 ITGA3 ITGA6 ITGB1 ITGB4 ITPR3 ITPRID2 JAG1 JAG2 JAK1 JUN JUND KCMF1 KCNN3 KCTD12 KDR KITLG KLF13 KLF2 KLF4 KLF6 KLF7 KPNA4 LAMA5 LAMB2 LAMC1 LAMTOR2 LDLR LIMS2 LMO2 LRP6 LRRC8A LUZP1 LYL1 MACF1 MAF MALL MANF MAP1B MAP1LC3B MAP3K11 MAP4K2 MARCKSL1 MBNL1 MBNL2 MBOAT7 MCAM MECOM MEF2A MEF2C MEIS2 MGAT4B MMP15 MORF4L1 MRPL33 MRPL52 MSMO1 MSN MSX1 MTDH MTSS1 MYCBP2 MYEF2 MYH9 MYL6 MYLIP MYO1C MYO1E NACA2 NBEAL1 NCKAP1 NDUFA12 NDUFA6 NDUFAB1 NDUFB7 NDUFB9 NES NHSL2 NIPBL NLK NME2 NOP10 NPAS2 NPR1 NPTN NR2F2 NR3C1 NRP1 NRP2 NRROS NTAN1 OAZ1 OCIAD2 OGT PABPN1 PAFAH1B1 PBX1 PCBP1 PCBP2 PCDH12 PCDH17 PDCD10 PDCD5 PDCD6IP PDGFB PDIA3 PEA15 PECAM1 PEDS1 PFN1 PI16 PICALM PITPNA PKM PKN1 PLAU PLCG1 PLEC PLEKHG1 PLEKHG5 PLEKHO1 PLK2 PLPP3 PLXNA2 PLXNC1 PLXND1 PNKD PODXL PPIA PPM1F PPP1CA PPP1R13B PPP1R14B PPP1R16B PPP1R2 PPP2R2A PPP3CA PPT2 PRDX1 PREX1 PSENEN PSMA3 PSMA7 PSMB6 PSMC5 PSMD11 PSMD4 PSMD7 PTMS PTP4A3 PTPN12 PTPRA PTPRB PTPRE PTPRM PURA PURB PXDN QKI RAB11A RAB14 RAB1B RAB2A RAB5C RALA RALBP1 RAMP2 RAP1A RAP1B RAPGEF1 RAPGEF5 RASAL2 RASGRP2 RBM25 RBM39 RBMS1 RBPMS REEP5 RFLNB RGS3 RHOA RHOB RIPOR1 RNF130 RNF145 RNF44 ROCK1 ROMO1 RPL10L RPL22L1 RPL23 RPL35 RPLP0 RPS11 RPS14 RPS27L RPS5 RPS6KA2 RRAS RTRAF S100A4 S100A6 SASH1 SCAND1 SCD SELENOK SELENOW SEMA3G SERBP1 SERF2 SERTAD2 SGK1 SH2B3 SH2D3C SH3BGRL3 SH3PXD2A SHROOM4 SIPA1L2 SLC14A1 SLC25A4 SLC38A2 SLC39A10 SLC44A2 SLC6A6 SLMAP SMAD6 SMAD7 SMAP1 SMAP2 SMC1A SMC6 SMDT1 SMIM29 SNF8 SNRPB SNX2 SOD1 SON SORBS2 SOX18 SPAG9 SPRY4 SPTAN1 SPTBN1 SQLE SRGAP2 SRP14 SRRM2 STIM2 SULF1 SYT11 TAF10 TBC1D1 TBCB TBX3 TCF4 TGFB1 TGFBR2 THBD THOC2 THSD7A TIE1 TIMP3 TJP1 TLN1 TM9SF2 TM9SF3 TMEM160 TMEM256 TOP1 TPM3 TPPP3 TPST2 TRAK1 TRIOBP TSPAN13 TSPAN18 TSPAN2 TSPAN9 TSPO TTC7B TUBA1A TUBA1C TUBA4A UACA UBA1 UBA52 UBAP2L UBB UBC UBE2B UBE2D3 UBE2Q1 UBE2S UBL3 UBN1 UBXN1 UCP2 UNC5B UQCC2 UQCRHL UTRN VASH1 VEGFC VEZF1 VPS35 VPS36 WASF2 WASL WDR1 WNK1 YBX1 YPEL3 YWHAB YWHAE YWHAH YWHAZ YY1 ZC3H11A ZCCHC14 ZFHX3 ZMIZ1 ZNF90 ZNRF1 ZSWIM6
Column: mmc6.xlsx-Zone_2_3_LSEC_2-gene

Genes (394): ACER3 ACKR1 ACKR3 ACP5 ADAMTS1 ADAMTS4 ADGRG6 ADIRF ADM AFF1 AKAP12 AKAP13 AKAP19 AKR1C3 ALDH1A1 ALDH6A1 ALPL AMD1 ANGPTL4 ANKRD12 AP1S2 APOL1 APOL6 APOLD1 APP AQP3 ARAP2 AREG ARHGAP26 ARID5A ARL4A AVPI1 B2M B4GALT1 BAZ1A BCL3 BHLHE40 BIRC3 BST2 C11orf96 C1QTNF1 C7 CADM3 CALCOCO2 CARD16 CASP4 CAVIN2 CCL14 CCL2 CD14 CD4 CD55 CD74 CDC42EP2 CDH23 CEBPD CEBPZ CELF4 CEMIP2 CFLAR CHCHD2 CHIC2 CLDN11 CLEC2B CLIC2 CLU CNKSR3 COL8A1 COTL1 COX7A1 CPE CRIM1 CRYL1 CSF3 CTNNAL1 CTSL CXCL1 CXCL10 CXCL11 CXCL2 CXCL3 CXCL8 CYCS CYSTM1 DAAM1 DDIT4 DDX21 DDX3X DDX5 DGKG DHRS3 DIXDC1 DLC1 DLL1 DNAJB1 DNASE1L3 DUSP1 DUSP23 DUSP5 EIF1 EIF1AX EIF3A EIF3J EIF4A1 EIF5B ELOC ENG ENY2 EPB41L3 EPOP ERRFI1 ESF1 ETS2 EVA1C F5 FAM107A FAM177A1 FAM241A FBLN2 FCGR2B FCGRT FCN3 FGFR1 FGL2 FKBP5 FLNB FLT1 FOSL1 FOSL2 FOXC1 FSTL3 FUS FXYD5 GATA6 GBP1 GBP4 GJA1 GNA14 GNL3 GOLM1 GPM6A GPRC5A GPX3 GRPEL1 HIBCH HIF1A HIPK2 HIVEP2 HLA-A HLA-B HLA-C HLA-DMA HLA-DPA1 HLA-DPB1 HLA-DQA1 HLA-DQB1 HLA-DRA HLA-DRB1 HLA-E HLA-F HMGN3 HNRNPAB HNRNPU HPCAL1 HS3ST1 HSPA1A HSPA8 HSPG2 HYAL1 HYAL2 ICAM1 IFI16 IFI27 IFI44L IFI6 IFITM3 IGFBP3 IGFBP7 IL13RA1 IL1R1 IL33R IL4R IL6 INMT INPP1 INSR IRAK3 ISG15 ITM2A ITM2B ITPKC ITPR1 ITPRIP JAK1 JAM2 JMJD1C KDM6B KLF9 LDHA LDLRAD3 LHX6 LIFR LITAF LRG1 LRMDA LTC4S LXN LY6E LYPD2 MAFF MAML1 MAN1A1 MAT2A MCL1 MESD MMRN1 MRC1 MRPL32 MT-ND1 MT1A MT1E MT1M MT1X MT2A MX1 MYC MYCT1 MYL12A MYL12B MYRIP NAMPT NCOA7 NDRG1 NDUFA8 NDUFS5 NECTIN2 NFE2L2 NFIA NFKB1 NFKB2 NFKBIA NIFK NOP16 NOSTRIN NPR1 NPY1R NR2F1 NRIP1 NRN1 NTN4 NTS NXPE3 OAS1 ODF2L OSMR PA2G4 PABPC1 PARP14 PCSK7 PDE2A PDE4B PDK4 PDLIM1 PDLIM5 PELI2 PFDN2 PGM5 PIR PITPNB PKHD1L1 PLAAT3 PLAAT4 PLAC8 PLIN2 PLPP3 PLSCR1 PLSCR4 PMP22 PNO1 PNPLA2 PNRC1 PPFIBP1 PRCP PREX2 PROS1 PRSS23 PSMB9 PSME1 PSME2 PTGDS PTGIS PTGS1 PTHLH PTPN1 PTPRB PTPRG RAB27A RAB3C RAMP3 RAPGEF4 RAPGEF5 RARB RARRES1 RASA4 RBM8A RBMX RBP1 REL RFK RNASE1 RND1 RNF115 RPGR RPH3AL RPL34 RPL36A RPS6 RSL1D1 RSPO3 S100A13 SAT1 SDCBP SELE SELENOS SELP SERINC1 SERPINB1 SERPINB9 SERPINE1 SERPING1 SERTAD1 SGK1 SH3BP5 SIK2 SIRAL2 SLC25A37 SLC27A3 SLC38A2 SLCO4A1 SNCG SNRK SNTB2 SNU13 SOCS2 SOD2 SQSTM1 SRGN SRPX SRSF2 ST6GAL1 STAB1 STOM SULT1A1 TACC1 TAGLN TAP1 TBPL1 TCIM TEK TFPI TGFBR3 TGM2 THBD TIMP1 TLNRD1 TLR4 TMEM70 TMOD1 TMT1A TNFAIP3 TNFRSF10B TNFRSF1A TNFSF10 TOP1 TSC22D2 TSHZ2 TSPAN12 TSPAN6 TSPAN7 UAP1 UGCG UPP1 VAPA VCAM1 VPS13A VWF WARS1 WDR43 WNT2 WWTR1 YBX3 YES1 ZFAND5 ZNF800
Column: mmc6.xlsx-Zone_2_3_LSEC_3-gene

Genes (350): A2M ABCG1 ABCG2 ACP5 ADAMTS4 ADIRF ADM AKAP12 ALDH1A1 ALDH6A1 ALPL ANGPT2 ANKRD37 APOL3 APOLD1 ARHGDIB ARL2 ARL4A ARRDC2 ARRDC3 ART4 ASRGL1 AVPI1 B2M BAIAP2 BCL2L11 BEX5 BHLHE40 BMPER BST2 BTF3 BTN3A2 BTNL9 C11orf96 C1QTNF1 C1orf21 CALCOCO2 CAPZA2 CARD16 CASP4 CAVIN2 CCDC68 CCL14 CCL23 CCNH CD320 CD4 CD40 CD74 CD9 CDC42EP3 CDC42EP4 CDKN1A CDKN1B CEBPB CEBPD CHCHD2 CHMP5 CLDN5 CLEC14A CLEC1B CLEC2B CLEC4G CLEC4M CLK1 CMTM8 CNBP CNN3 CNTNAP3B COMT COX5B COX7A1 CRACR2B CRBN CRHBP CTNNAL1 CTSD CTSL CXCL16 CXCL2 CYBA CYYR1 DDIT4 DHRS3 DLL1 DNAJB1 DNASE1L3 DUSP1 DUSP6 EDN1 EDNRB EFNA1 EFNB1 EGFL7 EIF2A ELF1 EMP2 EPAS1 EPHX1 ETS2 EVA1C F2R F8 FAM107A FAM167B FCGRT FCN3 FILIP1 FKBP5 FLOT1 FLT1 FOS FTH1 GABARAPL1 GADD45A GAS6 GATA4 GBP4 GCC2 GIMAP1 GIMAP2 GIMAP4 GIMAP7 GIMAP8 GMFG GNG11 GPM6A GPRC5C GPX3 GRB10 GSDMD GSTK1 GSTO1 GYPC HEBP1 HES1 HIF1A HLA-A HLA-B HLA-C HLA-DMA HLA-DPA1 HLA-DPB1 HLA-DQB1 HLA-DRA HLA-DRB1 HLA-E HLA-F HPCAL1 HSD17B11 HSPA1A HYAL2 ID1 ID2 ID3 IFI16 IFI27 IFI44 IFI44L IFI6 IFITM1 IFITM3 IGFBP4 IGFBP7 IL33 IL4R INPP1 INSR IPO11 IRF2BP2 ISG15 ITM2A ITM2B ITPRIP JUNB KANK3 KLF9 LAP3 LDB2 LGMN LITAF LPAR6 LRMDA LTA4H MAFF MAGI1 MCL1 MEF2C MGMT MGP MGST2 MRC1 MS4A6A MT-CO1 MT-CO3 MT-ND1 MT1E MT1M MT2A MX1 MYC MYCT1 MYL12A NAMPT NASP NCOA7 NDRG2 NFKBIA NFYB NOP53 NOSTRIN NOTCH4 NOVA1 NPC2 NPY1R NR4A2 NRN1 NTN4 NUDT10 NUPR1 OAZ2 ODF2L OIT3 PAPSS2 PASK PDE2A PDE4B PDK4 PDLIM1 PER1 PHF20 PIM3 PLAAT3 PLAAT4 PLIN2 PLPP3 PLSCR1 PLVAP PNPLA2 POLE4 PPFIBP1 PPP1R10 PRCP PRDM1 PRMT1 PRSS23 PSMB8 PSMB9 PSME1 PSME2 PTPRB RAB20 RALB RAMP3 RAPGEF5 RASD1 RASGEF1B RASIP1 RASSF1 RBM8A RBP1 RDX RFK RILPL2 RNF115 RPGR RPL34 RPL36A RPL38 RPS25 RPS28 RPS4X RPS6 RSRC2 RSRP1 SAT1 SCGB3A1 SDCBP SEC14L1 SEC62 SELENOP SERPINB1 SERPINB6 SERPING1 SERTAD1 SH3BP5 SLC25A37 SLC2A3 SMCHD1 SMIM30 SNCG SNRK SNX2 SOCS2 SOCS3 SP100 SPARCL1 SPRY1 SRGN SRI SRPX SRSF3 SRSF7 ST6GAL1 ST6GALNAC3 STC1 STOM SYNE2 SYPL1 TACC1 TBC1D15 TCIM TFF3 TFPI TGFBR3 TGIF1 TGM2 TIMP1 TINAGL1 TM4SF1 TM4SF18 TMCC3 TMEM123 TMEM140 TMEM204 TMEM255B TMEM59 TMEM88 TNFRSF14 TNFRSF1A TNFSF10 TNIP2 TP53I11 TPRKB TRA2B TSC22D1 TSC22D3 TSPAN7 TXNIP UBC UBE2L6 UPP1 VAMP5 WARS1 WIPI1 XAF1 YBX3 ZBTB16 ZFAND5 ZFP36
Column: mmc6.xlsx-Zone_3_LSEC_1-gene

Genes (905): ABHD17A ABI3 ABRACL ACAT2 ACLY ACOT8 ACP5 ACSM3 ACTB ADAM10 ADAM15 ADAM9 ADCY4 ADD3 ADGRE5 ADGRL2 ADGRL4 ADRB3 ADRM1 AFAP1L1 AFAP1L2 AHCY AK1 AK3 AKAP19 AKIP1 AKR1B1 ALDH2 ALDOA ANAPC11 ANAPC16 ANKIB1 ANO1 ANO6 ANP32A ANTXR2 ANXA1 ANXA2 ANXA6 AOPEP AP1S1 AP1S2 AP2M1 AP2S1 APH1A APLNR APMAP APOL2 APRT AQP1 AQP3 ARF1 ARF5 ARHGAP28 ARHGAP45 ARHGDIA ARHGDIB ARHGEF12 ARHGEF15 ARHGEF3 ARHGEF7 ARID3A ARL15 ARL2 ARL2BP ARL4D ARL6IP4 ARLN ARMCX2 ARMCX3 ARMCX6 ARPC1B ARPC2 ARPC3 ARPC4 ARPC5 ASAH1 ATF5 ATOX1 ATP13A3 ATP5F1A ATP5F1B ATP5F1C ATP5F1D ATP5IF1 ATP5MC2 ATP5MC3 ATP5MF ATP5PB ATP5PF ATP5PO ATP6AP1 ATP6V0B ATP6V1G1 AUP1 AURKAIP1 B3GNT2 BANF1 BCAR3 BCAT1 BCKDK BCL6B BET1 BEX1 BEX3 BEX4 BICD1 BLCAP BMERB1 BMPER BNIP3 BRK1 BSG BTF3 BTF3L4 C11orf58 C1QBP C1QTNF6 C1orf54 CALM1 CAMK1 CANX CAPN2 CAPZA1 CARHSP1 CARS1 CCDC3 CCDC85B CCND1 CCNDBP1 CCT3 CCT4 CCT5 CCT6A CCT7 CD109 CD34 CD36 CD40 CD44 CD58 CD9 CD93 CD99 CDC123 CDC42EP1 CDH13 CDH5 CDIPT CDK4 CDR2L CDS2 CFL1 CFLAR CHCHD10 CHP1 CIAO2A CIAPIN1 CISD3 CITED2 CKB CLDN11 CLEC11A CLEC1B CLEC4M CLIC1 CLIC4 CMTM3 CMTM7 CMTM8 CNIH1 CNRIP1 COL4A1 COL4A2 COMMD7 COPE COPS5 CORO1B COTL1 COX14 COX16 COX4I1 COX6C COX7A2 COX7B COX8A CPNE2 CRHBP CRIP1 CRIP2 CRLS1 CRMP1 CSNK2A2 CSTB CTNNA1 CTSB CTSL CTTN CWC27 CXCR4 CYB5B CYBA CYC1 CYCS CYSTM1 CYYR1 DAAM1 DAB2 DAG1 DBI DCHS1 DCTN2 DCTN6 DDA1 DDOST DDRGK1 DECR1 DGKZ DHCR24 DHCR7 DIPK1B DNAAF9 DNAJB6 DOCK4 DSTN DTD1 DUSP22 DUSP3 DYNLL1 DYNLRB1 DYSF EBP ECH1 ECM1 EDEM2 EDF1 EDN1 EDNRB EEF2 EGFL7 EHD3 EI24 EID1 EIF1AY EIF2S2 EIF3D EIF3E EIF3G EIF3I EIF3K EIF4A1 EIF4EBP1 EIF4G2 EIF5A EIF6 ELK3 ELOVL1 ELOVL5 ELOVL6 EMCN EMP3 ENG ENO1 ENSA ERG28 ERH ESAM ETFA EVA1B EZR F2RL2 FABP5 FADS1 FADS2 FAM107B FAM120AOS FAM3A FASN FCGR2B FDFT1 FDPS FERMT3 FEZ1 FGD5 FIS1 FKBP1A FKBP3 FLI1 FLOT2 FOXP1 FRMD4B FSCN1 FXYD5 FXYD6 G6PC3 GABARAP GABARAPL2 GADD45G GADD45GIP1 GALNT18 GAP43 GAPDH GASK1B GATA4 GATA5 GATD3 GBP4 GGCT GIPC1 GJA5 GLCE GLO1 GMFG GNB2 GNG11 GNG7 GPX1 GSTO1 GSTP1 GTPBP6 GUK1 H1-0 H2AC6 H2BC12 H3-3A HACD3 HAGH HAX1 HDAC5 HECW2 HEG1 HID1 HINT2 HM13 HMGA1 HMGCS1 HMGN3 HNRNPA1L2 HNRNPA2B1 HNRNPF HOXB7 HPCAL1 HSBP1 HSD17B12 HSP90AB1 HSP90B1 HSPA12B HSPA5 HSPA8 HSPB1 HSPB8 ICAM2 IDH1 IDH2 IGFBP2 IGFBP4 IGFL2 IL32 ILF2 INPP5K IPO11 ITGA1 ITGA10 ITGA2 ITGA6 ITGA9 ITM2B ITPA ITPRID2 JAK1 JAM3 JPT1 JUP KANK3 KCNN3 KCNQ2 KDR KGD4 KISS1 KLHDC3 KLHDC8B KLHL4 KLK1 KNOP1 KRT10 KRT18 KRTCAP2 KXD1 LAGE3 LAMA5 LAMTOR1 LAMTOR2 LAMTOR5 LAPTM4A LAPTM4B LAPTM5 LBH LDB2 LDHB LEPR LEPROTL1 LHFPL6 LIMD2 LIMS2 LSM1 LTAP1 LTBP1 LTK LYAR LYL1 LYN LYPD2 LYPLA1 LYRM4 MACF1 MACROH2A1 MAF1 MAGED2 MALL MAP1LC3A MAP1LC3B MAP3K11 MAP7D1 MAPRE1 MAPRE2 MARCKSL1 MAX MDFIC MDH2 MEF2C MESD MFNG MGAT1 MGST2 MGST3 MICA MICOS10 MIF MKKS MMAB MMP24OS MOB3B MPC1 MPG MPV17 MRAS MRFAP1 MRPL12 MRPL17 MRPL18 MRPL20 MRPL23 MRPL28 MRPL41 MRPL51 MRPL52 MRPS12 MRPS15 MRPS16 MRPS18B MRPS26 MRPS33 MRPS34 MRPS7 MSMO1 MSN MTCH2 MTRF1L MTSS1 MVB12A MVD MYCT1 MYDGF MYL6 MYLIP MYO1C MYO6 MYOZ2 MYZAP MZT2A NAA10 NAA20 NAGA NAP1L1 NAPRT NAXE NBEAL1 NCKAP1 NCKAP5 NCOA3 NCOA4 NDFIP2 NDUFA11 NDUFA12 NDUFA13 NDUFA2 NDUFA6 NDUFA8 NDUFAB1 NDUFAF3 NDUFAF8 NDUFB1 NDUFB11 NDUFB2 NDUFB3 NDUFB5 NDUFB8 NDUFB9 NDUFC1 NDUFC2 NDUFS7 NDUFV2 NECAP2 NECTIN2 NEDD8 NENF NES NFATC1 NFU1 NHERF2 NHP2 NICOL1 NME2 NOP10 NOSTRIN NPDC1 NQO1 NRG1 NRGN NRP1 NT5C NT5E NTAN1 NTHL1 NUDT5 NUMB NUTF2 NXF3 OAZ1 OCIAD1 OIT3 OPTN ORAI2 ORAI3 ORMDL2 OSBPL8 OSTF1 OXA1L P3H2 PALLD PARK7 PARVB PCBP2 PCDH12 PCDH17 PCID2 PDCD6 PDIA6 PDLIM1 PDLIM4 PDLIM5 PDZD11 PEG10 PET100 PFDN1 PFDN4 PFKL PFN1 PGAM1 PGD PGK1 PGLS PHACTR2 PHB1 PHB2 PHTF1 PI16 PIH1D1 PIN1 PIP4K2A PKM PLAAT3 PLCD1 PLEKHA1 PLEKHO1 PLK2 PLTP PNMA1 PODXL POLD2 POLR2E POLR2G POLR2I POLR2J POLR2L POMP PON2 PPIA PPM1F PPM1G PPP1CA PPP4C PRCP PRDX1 PRDX5 PRDX6 PRELID1 PREX1 PRKCH PRKDC PRMT1 PRR13 PRRT2 PRXL2A PRXL2B PSMA1 PSMA2 PSMA4 PSMA5 PSMA7 PSMB3 PSMB5 PSMB6 PSMB7 PSMC5 PSMD10 PSMD13 PSMD4 PSMD7 PSMF1 PTMS PTP4A3 PTPRA PTPRG PTPRM QPCT RAB10 RAB11A RAB13 RAB31 RAB5IF RAB6A RAD23A RALA RALY RAMP2 RAN RANBP1 RAP1B RASGRP3 RASL10A RASSF8 RAVER2 RB1 RBCK1 RBPMS RDX REEP1 REEP3 RFXANK RGL1 RGL2 RGS3 RGS5 RHEB RHOA RHOB RHOC RHOG RILP RIN2 RNASEK RNF181 RNF7 ROBO1 ROBO4 ROMO1 RPL15 RPL17 RPL26L1 RPL29 RPLP0 RPS2 RPS26 RPS3 RPS4Y1 RPS6KA2 RPSA RPUSD3 RRAS RRP7A RTF2 RTL8A RXRG S100A10 S100A11 S100A13 S100A16 S100Z SARAF SBDS SCAND1 SCARF1 SCD SCP2 SCT SDF2L1 SDHC SEC11A SELENOH SELENOT SELENOW SEMA6A SEPTIN4 SERPINB1 SERPINB9 SERPINE2 SF3B5 SF3B6 SGCE SGK1 SH3BGRL SH3BGRL3 SH3BP5 SHARPIN SHISA5 SHKBP1 SIGIRR SLC12A2 SLC25A1 SLC25A3 SLC25A39 SLC25A4 SLC25A5 SLC25A6 SLC27A3 SLC2A1 SLC2A6 SLC39A1 SLC39A10 SLC43A2 SLC44A1 SLC44A2 SLC48A1 SLC8B1 SLCO2A1 SLFN5 SLIRP SMAD6 SMAGP SMIM26 SMIM7 SMS SNRPB SNRPB2 SNRPC SNRPD1 SNRPG SNX12 SNX3 SNX4 SNX5 SOD1 SORBS1 SORBS2 SOST SOX17 SPATC1L SPNS1 SPOCK2 SPTBN1 SQLE SRD5A3 SREBF2 SSR3 ST6GALNAC1 ST6GALNAC6 STAU1 STING1 STK25 STMN1 STMN3 STX10 SUMO1 SUMO3 SURF1 SVIP SYMPK SYNE1 SYT1 SYT17 TAF11 TAGLN2 TAX1BP3 TBC1D20 TBC1D4 TBC1D7 TBCB TBX3 TBXA2R TCEAL4 TCEAL9 TCIM TFPI2 TGFB1 TGFB2 TGFBR2 THBD TIE1 TIMM13 TIMM17B TIMM22 TIMM8B TKT TLE4 TLNRD1 TM2D2 TM4SF18 TM7SF2 TMBIM1 TMBIM6 TMEM109 TMEM123 TMEM230 TMEM256 TMEM37 TMEM50A TMEM59 TNFAIP1 TNIP1 TNXB TOB1 TOMM20 TOMM5 TOR4A TP53I11 TPD52L2 TPGS2 TPI1 TPM3 TPP1 TPST2 TRAPPC4 TRAPPC5 TRIB3 TRIM2 TSC22D4 TSG101 TSPAN11 TSPAN13 TSPAN14 TSPAN18 TSPAN7 TSPAN8 TSPO TUBA1A TUBB2B TUFM TYRO3 UBB UBE2D2 UBE2F UBE2I UBE2L3 UBE2V1 UBL5 UBL7 UBR4 UBXN1 UQCC2 UQCR11 UQCRC2 UQCRFS1 UQCRHL URM1 USB1 VAMP3 VAMP5 VASP VCP VDAC1 VDAC2 VDAC3 VNN2 VPS28 VPS29 VPS37B WASHC5 WDR1 WDR54 WDR62 WIPI2 WWTR1 XTBD1 YBX1 YIF1A YIPF3 YWHAE YWHAH YWHAQ ZC3HAV1 ZDHHC12 ZDHHC3 ZEB1 ZNF467
Column: mmc6.xlsx-Zone_3_LSEC_2-gene

Genes (301): ABCG2 ACP5 ACTN4 ADAM15 ADAMTS1 ADAMTS9 ADCY4 ADD3 AHNAK AKAP12 AKAP13 ANKRD28 ANKRD37 ANXA1 ANXA2 ANXA3 AP2S1 AQP7 ARHGDIB ARID5B ARL4A ASS1 ATP1A1 AVPI1 BAIAP2 BCAM BCL2L11 BEX1 BEX3 BNIP3L BST2 C1QTNF1 C1orf21 CA4 CALD1 CALM2 CALR CAV1 CAVIN1 CCL14 CD200 CD34 CD36 CD4 CD40 CD74 CD81 CD9 CD93 CDC42EP3 CHRM3 CLEC14A CLEC1B CLEC2B CLEC4G CLEC4M CLK1 CLU CNN3 COL10A1 COL1A1 COL1A2 COL3A1 COTL1 COX17 CPE CRHBP CRIP1 CRIP2 CTSB CTSD CTSH CTSL CTSS CXCL12 CXCL16 CYBA DAAM1 DEPP1 DLL1 DNASE1L3 DSTN DUSP6 DYNLL1 EBPL EDN1 EMP1 EMP2 EMP3 ENTPD1 F2R F8 FABP5 FAM107A FAM167B FBLN2 FCGR2B FCGRT FCN3 FILIP1L FLRT2 FN1 FTH1 GATA4 GBP4 GIMAP2 GIMAP4 GIMAP7 GMFG GPX3 GSN GSTK1 GSTO1 GYPC HEBP1 HLA-DMA HLA-DPA1 HLA-DPB1 HLA-DQA1 HLA-DQB1 HLA-DRA HLA-DRB1 HMGB2 HMOX2 ICAM2 ID2 IGFBP4 IL33 INSIG1 INSR ITGA5 ITGA6 ITPRID2 ITPRIP JUN JUND KCTD12 KLF2 KLF4 KLF6 LCN6 LDB2 LGALS1 LGALS3 LGALS3BP LGMN LIFR LITAF LMCD1 LMNA LPAR6 LRRFIP1 LYVE1 MAF MARCKSL1 MAST4 MGLL MGP MIDN MMP2 MRPL17 MRPL33 MS4A6A MT-ATP6 MT-CO1 MT-CO2 MT-CO3 MT-ND3 MT-ND4 MT1X MTUS1 MYC NAMPT NDRG2 NES NFKBIA NFYB NHERF2 NNMT NOSTRIN NPC2 NPY1R NR4A1 NRN1 NRP2 NTN4 NUDT10 NUPR1 OAZ2 OIT3 PALMD PAPSS2 PASK PDE4B PDGFD PDIA3 PDK4 PDLIM1 PECAM1 PFN1 PHACTR2 PHF20 PHLDA1 PIK3R3 PIM3 PLAAT4 PLAC9 PLEC PLIN2 PLPP1 PLPP3 PNP PNPLA2 PODXL POLE4 PPA1 PPFIBP1 PPP1R14A PRCP PRDM1 PRKAR1A PRSS23 PSMB9 PSME1 PTMA PTPRB RAB20 RACK1 RAMP3 RAPGEF5 RASGEF1B RBP1 RBP7 RFK RGCC RPL10 RPL12 RPL17 RPL28 RPL39 RPLP0 RPS19 RPS2 RPS6 S100A10 S100A16 S100A6 SARAF SEMA3G SERPINB1 SERPINB6 SH3BP5 SLC38A2 SLC6A6 SMAD6 SNX2 SNX5 SORBS2 SOX18 SOX4 SPARCL1 SPRY1 SPTBN1 SRP14 SRPX SSUH2 ST6GAL1 ST6GALNAC3 SWAP70 SYNE2 TCEAL9 TCIM TFF3 TFPI TFPI2 TGFBR2 TGFBR3 THBD TIMP1 TIMP3 TMCC3 TMEM123 TMEM140 TMEM255B TMEM37 TMSB10 TMTC1 TNFSF10 TPRKB TPT1 TSC22D3 TSPAN13 TSPAN7 UACA UPP1 VAMP5 VDAC2 VIM VWF WIPI1 YBX3
Column: mmc7.xlsx-Zone_1_vs_zone_3_DEGs-gene

Genes (93): ABI3BP ADAMTS4 ALDH1A1 ALDOB ANKH APLP2 APOL1 ARAP2 ATP1B3 C6 CABP4 CADPS2 CBFA2T3 CBX7 CCDC69 CD74 CKB CLEC2B CLIC2 CLMN COLEC11 CP CTTNBP2 CX3CL1 CXCL12 CYB561 EXOC6 FAM107A FAM124A FCGR2B FGFBP3 FOLH1 GABRE GSTM2 HFE HLA-F HSPH1 IFI27 IFI44 IGFBP2 IL18BP IQSEC2 IRX3 KLF9 LDLRAD4 LRRK2 LSR MAP6 MEIS1 MPZL2 MRC1 MX1 MYO7A MYO7B MYOM3 NENF NME4 NTN4 NUDT10 NXF3 OAS2 OLFM1 PDE2A PFKP PHYHD1 PLA2G12A PLCG2 PRRG4 PTPN3 PURA RAMP3 RASD1 RASGEF1B RBKS RBM3 RSAD2 SAMD9L SDK1 SLC15A3 SLC16A1 SLCO2A1 SLCO4A1 SOCS1 SPRYD3 ST3GAL6 STMN1 SULT1B1 SUSD1 TMTC1 VEGFA ZBTB16 ZBTB20 ZNF10
Column: mmc8.xlsx-iEC_1_week_-_iEC_12_weeks-row_names

Genes (93): ACACB ACSL5 ADM ALPL ANO2 ARAP2 ARID5A CALCOCO2 CAMK1D CCDC69 CCSER1 CD36 CEBPD CLEC3B CMKLR1 CPLX1 CYTH1 DHRS3 DNAJA4 DNASE1L3 DUSP1 FAM107A FASN FCN3 FDFT1 FOSL2 GIMAP5 GSTO2 HOXA2 HYAL1 IFI27 IFITM1 IL15RA IL18BP IRAK3 ITGA10 ITPKC ITPRIP JPH4 KALRN KLF4 KLF9 KPNB1 LDHB LDLRAD4 LIMS2 LITAF MAP3K6 MAPK6 MFSD6 MRC1 MT-CO1 MT-CYB MX1 MYO7B NDRG1 NEDD9 NFATC2 NFIA NFIC NFKBIA NOSTRIN NR4A3 OLFM1 OR5AK2 PDE2A PLCG2 PLSCR1 RASD1 RASGEF1B RFX1 RPH3AL SCGB3A1 SERPINB1 SLC15A3 SMAD7 SOCS2 SOD2 SP100 SPATS2L SQLE SRGN STOM SYNE1 TCIM TMT1A TNS1 TNXB TSC22D3 TUBB ZBTB16 ZBTB20 ZNF160
Column: mmc8.xlsx-hLSEC_FACS_-_iEC_in_vitro-row_names

Genes (27): ATF3 BCL6 CEBPD EPAS1 FOS FOXO1 FST GATA4 HHEX HOXB5 ID2 ID3 IRF1 LHX6 LITAF MAFB MEIS2 MXI1 NFKBIA NOTCH1 NR2F2 SOX4 TCF15 TEAD4 TOX2 TSC22D3 ZNF467
Column: mmc9.xlsx-Sheet1-Transcription_factors_from_Mogrify_analysis

Paper: PMC11046210 (part 3 of 3)
